Paper: PMC9886283 (part 194 of 238)
Gene lists read by software from the paper's tables and supplementary files (Rummagene). Names were converted to human gene symbols, whatever the organism studied; row order is not kept.

Column: Table1.XLSX-target_module_dn_symbol-Unnamed_151
Caption: Click here for additional data file
Genes (2446): AADAC AAK1 AATF ABCC2 ABCC4 ABCD1 ABCD4 ABCE1 ABCG1 ABHD10 ABHD18 ABHD2 ABTB2 ACACA ACAD10 ACADVL ACAN ACAP2 ACE ACO1 ACOT9 ACOX1 ACP1 ACSL1 ACTB ACTG2 ACTN4 ACTR6 ACVR1 ACVRL1 ADA2 ADAM10 ADAM11 ADAM12 ADAM30 ADAMTS6 ADAMTSL2 ADAMTSL4 ADCY2 ADCY3 ADD1 ADGRL4 ADI1 ADISSP ADNP2 ADO ADRB1 ADSS2 AEBP1 AFDN AGA AGBL2 AGBL5 AGPAT2 AGPAT5 AHCY AHR AIMP1 AK1 AK2 AKAP5 AKAP7 AKR1A1 AKR1B1 AKR1B10 AKR7A2 ALDH18A1 ALDH3B1 ALDH7A1 ALDH8A1 ALDOA ALDOB ALDOC ALG3 ALOX5AP AMBRA1 AMD1 AMPH ANAPC15 ANGEL2 ANGPT2 ANGPTL4 ANK2 ANKFY1 ANKMY2 ANKRD26 ANP32B ANP32E ANXA5 AOC3 AOX1 AP1S2 AP4E1 AP5Z1 APAF1 APBA3 APC2 APEX1 APH1B APLP2 APOBR APPL1 APPL2 APRT APTX AQP4 AQP7 ARF1 ARF4 ARG2 ARGLU1 ARHGAP1 ARHGAP44 ARHGEF1 ARHGEF7 ARID1A ARID3A ARID3B ARID5B ARL2BP ARL6IP1 ARL6IP5 ARMC1 ARMCX6 ARNT ARNT2 ARPC1B ARPC5L ARPP19 ARPP21 ARRB1 ARSB ART4 ASB6 ASB9 ASCC3 ASCL1 ASL ATF1 ATF4 ATF6 ATG2A ATG4A ATIC ATMIN ATP13A2 ATP1A1 ATP1B1 ATP1B3 ATP2B3 ATP5F1A ATP5F1C ATP5F1D ATP5F1E ATP5IF1 ATP5MC2 ATP5MC3 ATP6V0A1 ATP6V1D ATP6V1E1 ATP6V1G1 ATP7A ATP8B2 ATR ATRAID ATRN AUNIP AURKA AUTS2 AVPR1A AXL B2M B3GALT4 B3GAT3 B4GAT1 BABAM1 BACE1 BACE2 BAG3 BANF1 BASP1 BATF3 BBX BCAR3 BCL2 BCL2L2 BCL6 BCL7B BECN1 BEGAIN BEND5 BET1 BFSP1 BICDL1 BIN1 BIRC5 BLK BLVRA BMI1 BMS1 BPNT2 BRAP BRCA1 BRD8 BRINP2 BRPF1 BRSK2 BTBD1 BTG2 BUB1 BUB1B BUB3 BUD23 BUD31 C11orf21 C11orf24 C12orf43 C19orf53 C1GALT1 C1orf116 C1orf174 C1orf50 C1orf54 C2CD5 C3AR1 C4BPB C9orf40 CA14 CA5B CA9 CABIN1 CACNA1H CACNA2D1 CACNA2D3 CACNB1 CACNG2 CACNG3 CACNG4 CAD CALCRL CALD1 CALU CALY CAMK1G CAMK2B CAMLG CAMSAP1 CAMSAP2 CAND2 CANX CAPN1 CAPN11 CAPN2 CAPNS1 CAPRIN1 CAPRIN2 CASK CASP1 CASP7 CASQ2 CAST CAT CAV1 CAVIN1 CAVIN3 CBFA2T2 CBFB CBX4 CBY1 CCDC134 CCDC170 CCDC186 CCDC59 CCDC86 CCDC93 CCHCR1 CCK CCKBR CCL19 CCNB1 CCNB2 CCND1 CCND3 CCNF CCNI CCR4 CCRL2 CCT4 CCT7 CCT8 CD19 CD209 CD22 CD300C CD302 CD320 CD4 CD44 CD47 CD63 CD7 CD79A CD81 CD84 CD86 CD93 CDADC1 CDC123 CDC14A CDC20 CDC25A CDC25C CDC34 CDC42 CDC45 CDCA8 CDH2 CDH20 CDIP1 CDIPT CDK1 CDK12 CDK14 CDK3 CDK4 CDK5RAP1 CDKL1 CDKN1B CDKN2AIP CDKN3 CDO1 CDON CDT1 CEACAM6 CEBPB CELF2 CENPA CENPF CENPQ CEP295 CEP350 CEP43 CEP57 CEP63 CEP76 CFAP44 CFAP46 CFAP74 CGREF1 CHAC1 CHAF1A CHAF1B CHCHD2 CHD1L CHD9 CHEK2 CHERP CHI3L1 CHKB CHMP1B CHMP4A CHMP6 CHMP7 CHN2 CHPF CHRNB1 CHST1 CHST12 CHTOP CIB2 CIDEA CIRSR CISD1 CIT CKAP5 CKLF CKS2 CLBA1 CLCA2 CLCN3 CLCN6 CLDN11 CLDN8 CLEC16A CLEC2D CLIC5 CLN8 CLSTN1 CLTB CLTC CLTCL1 CLUH CMA1 CMC2 CMTM6 CNDP2 CNGA1 CNIH1 CNNM4 CNOT7 CNPY2 CNR1 CNTNAP2 CNTRL COA1 COA3 COASY COBL COG2 COL13A1 COL18A1 COL1A2 COL4A2 COL4A3 COL4A6 COL5A1 COL9A1 COL9A2 COLQ COMMD3 COMMD4 COPB1 COPS2 COPS3 COPZ1 COPZ2 COQ10B COQ4 CORO1C COTL1 COX16 COX4I1 COX5A COX5B COX6A1 COX6B1 COX7B COX7C COX8A COXFA4 CPLANE1 CPNE3 CPSF6 CPVL CRABP1 CRABP2 CREBZF CRISPLD2 CRK CRTAP CRYBG2 CRYZ CSE1L CSF3 CSNK2A2 CSPG4 CSRP1 CSTA CTDNEP1 CTIF CTNNAL1 CTNNBIP1 CTNND1 CTNND2 CTPS1 CTPS2 CTSL CTSW CUEDC2 CUL2 CUL4A CUX2 CWC25 CWF19L1 CXCL12 CXCL8 CXCR2 CYBA CYCS CYP19A1 CYP2D6 CYP4F11 CYP4F3 CYP7B1 CYREN CYTH1 CYTH2 DAG1 DARS1 DBF4 DBF4B DCHS1 DCK DCLK2 DCTD DCTN4 DCTPP1 DCUN1D4 DCX DCXR DDHD2 DDIT3 DDIT4 DDR1 DDR2 DDRGK1 DDX11 DDX24 DDX39A DDX3Y DDX46 DDX5 DDX54 DDX6 DEAF1 DEK DELE1 DENND1B DENND3 DENND4A DENR DET1 DGKZ DGUOK DHCR24 DHFR DHRS3 DHX15 DHX32 DHX58 DIP2A DIPK1A DIPK2B DIS3 DKC1 DLD DLG2 DLG5 DLGAP1 DLGAP5 DMAC2 DMAC2L DNA2 DNAAF1 DNAI2 DNAJA3 DNAJB5 DNAJB6 DNAJC13 DNAJC17 DNAJC22 DNAJC28 DNAJC8 DNAJC9 DNASE1 DNMT1 DNMT3A DOCK1 DOCK10 DOCK4 DOK2 DOK3 DOLK DPEP2 DPH2 DPM2 DPP3 DPYD DRAP1 DRC11 DRICH1 DTL DTNB DTYMK DUS1L DUS4L DUSP12 DYM DYNC1I2 DYNC2H1 DYNLL1 DYRK4 DZIP3 E2F3 EAPP EBI3 EBNA1BP2 EBP ECD ECE1 ECH1 ECHDC3 ECHS1 ECM1 ECPAS ECT2 EDF1 EED EEF1A1 EFCAB11 EFCAB14 EFR3B EGFR EGLN1 EHBP1 EIF1 EIF2AK1 EIF2B1 EIF2B2 EIF2B4 EIF2B5 EIF2S2 EIF3B EIF3D EIF3F EIF3I EIF4A1 EIF4EBP1 EIF4ENIF1 EIF4H ELAC2 ELAVL4 ELF1 ELF3 ELF5 ELK1 ELMO3 ELOVL1 ELOVL6 ELP1 ELP5 EML2 EML3 EMP3 ENO1 ENO2 ENOPH1 ENTPD4 ENTREP1 ENTREP2 EP400 EPB41L4A EPB41L5 EPHA2 EPHA4 EPHA5 EPHX2 EPM2A EPOR EPRS1 EPS8L1 ERCC5 ERCC6L ERG28 ERH ERMAP ERP29 ESD ESPL1 ESRRA ESRRG ETAA1 ETFB ETV3 EVI2A EXOSC7 EXOSC8 EXOSC9 EXT1 EYA1 EZH2 EZR F10 FABP5 FAM107A FAM110B FAM114A2 FAM162A FAM222B FAM32A FAM53B FARSA FASN FASTKD2 FASTKD5 FAT2 FAU FBL FBXL5 FBXL7 FBXO34 FBXO42 FBXO5 FBXO9 FCER1A FCRL2 FDPS FEN1 FERMT2 FGD2 FGF1 FGF12 FGFR3 FHL5 FHOD3 FILIP1L FIRRM FKBP10 FKBP14 FKBP1A FKBP3 FKRP FKTN FLCN FLI1 FLII FLT1 FN3KRP FNBP1L FNBP4 FOLR3 FOXM1 FOXN1 FOXO3 FPGT FPR3 FRY FRZB FTSJ3 FUCA1 FUT1 FUT3 FZD1 FZD5 G3BP1 G3BP2 G6PC3 GAA GABBR2 GABPA GABRA4 GABRA5 GABRD GAD1 GAD2 GADD45B GAGE1 GAL3ST4 GALNT11 GALNT3 GAMT GART GATD3 GBX2 GCA GCLM GDAP2 GDI1 GDI2 GDPD3 GEMIN2 GEMIN4 GET1 GGNBP2 GIMAP6 GINS2 GIPC1 GJA5 GLB1 GLCE GLI1 GLOD4 GLRB GLRX3 GLS GLS2 GLYAT GMDS GMFB GMPPA GNAS GNB2 GNG13 GNG7 GNL3 GNL3L GNPDA1 GNRH1 GNS GOLGA1 GOLGA8H GOLGB1 GOLIM4 GOLT1B GOT1 GPHN GPI GPR161 GPR176 GPR63 GPR65 GPR85 GPR87 GPS1 GPT GPX2 GRAMD2B GRAMD4 GRAP GRB7 GREB1L GRIK1 GRIK4 GRIN1 GRK4 GRN GRSF1 GRTP1 GSAP GSDMB GSDME GSS GSTM5 GTF2E1 GTF2E2 GTPBP2 GTPBP3 GTPBP8 GTSE1 GULP1 GUSB H2AC18 H2AX H2BC21 H3-3B HACD3 HADH HAND2 HAPLN2 HAUS4 HCK HCN2 HDAC1 HDAC2 HDDC2 HEATR1 HECA HERC3 HEXA HIC2 HIGD1A HINFP HIVEP1 HIVEP2 HLA-C HLA-DQB2 HLA-DRB1 HLTF HMG20B HMGCS1 HMGXB4 HMMR HMOX1 HNRNPA1 HNRNPA2B1 HNRNPAB HNRNPDL HNRNPF HNRNPH1 HNRNPK HNRNPR HNRNPU HNRNPUL1 HOMER3 HOOK1 HOOK2 HOXA10 HOXA6 HP1BP3 HPCAL1 HPCAL4 HPR HPRT1 HPS1 HRAS HSD17B10 HSD17B6 HSF2 HSP90AA1 HSPA12A HSPA8 HSPB1 HSPB7 HSPBP1 HSPD1 HTN3 HYAL2 HYAL3 HYI IARS2 IBTK ICMT ICOSLG IDE IDI1 IDUA IER3 IFI35 IFITM3 IFT122 IFT22 IFT52 IGF2R IGFBP2 IGFBP4 IGSF1 IGSF3 IGSF9B IKZF3 IL10 IL15RA IL17B IL18RAP IL1R2 IL21R IL27RA IL32 IL36R ILF2 ILF3 ILK ILRUN IMPA2 IMPACT IMPDH2 INF2 INHBB INPP5A INSIG1 INSL3 INTS11 IPO9 IQGAP1 IQGAP2 IQSEC2 IRAG2 IRAK3 IRF4 ISOC1 ISOC2 ITCH ITGA3 ITGB1BP1 ITGB5 ITIH2 ITM2B ITPKA ITPKC IZUMO4 JADE1 JAG1 JAG2 JAM2 JCHAIN JMJD1C JPT1 JTB KANK2 KAT2A KAT7 KATNBL1 KATNIP KCNA1 KCNB1 KCND2 KCNH2 KCNIP2 KCNJ2 KCNJ3 KCNJ4 KCNJ6 KCNMA1 KCNMB3 KCNMB4 KCNV1 KCTD13 KCTD15 KDELR2 KDELR3 KDM4B KDM4C KDM7A KDR KEAP1 KHDC4 KHDRBS1 KHNYN KIAA0930 KIDINS220 KIF11 KIF14 KIF17 KIF18B KIF1A KIF22 KIF2C KIF3A KIF4A KIFAP3 KIFC1 KIFC3 KIRREL1 KITLG KLF2 KLHL27 KLK1 KLK6 KMT2A KNL1 KPNA3 KPNA4 KRABD4 KRCC1 KRR1 KRT10 KRT14 KRT31 KRT5 KTN1 LAG3 LAGE3 LAIR1 LAMB4 LAMC2 LAMTOR5 LAPTM4B LARP4 LARP7 LARS1 LASP1 LBR LCK LCOR LDHA LDHB LDLR LDLRAP1 LDOC1 LFNG LGALS8 LGR5 LHPP LHX2 LIG1 LILRB3 LIMD2 LIMS2 LIN7B LIPG LLGL2 LMAN1 LMNB1 LMNB2 LMOD1 LMTK2 LOXL2 LPAR6 LPGAT1 LPXN LRBA LRIG2 LRP10 LRP2BP LRP6 LRPAP1 LRRC15 LRRC20 LRRC23 LRRC36 LRRC47 LRRFIP1 LRRK1 LRRN2 LSM1 LSM3 LSM5 LSM7 LSS LTB LTBP3 LUC7L3 LUZP2 LY6G6C LYPD3 LYPLA1 LZTR1 LZTS1 MACROD1 MAD2L1 MAFB MAGED1 MAK16 MALL MAML1 MAN2A2 MAN2B1 MAN2C1 MAP1A MAP2 MAP2K2 MAP2K3 MAP2K7 MAP3K11 MAP3K13 MAP3K4 MAP3K7CL MAP4 MAP4K4 MAPK11 MAPK7 MAPK8 MAPK8IP2 MAPK8IP3 MAPKAP1 MARCO MARF1 MARK2 MAST4 MATN2 MAZ MBTD1 MCAM MCCC2 MCF2 MCM10 MCM2 MCM3 MCM6 MCM7 MCPH1 MCTS1 MCUB MDC1 MDM2 ME1 ME2 ME3 MEAK7 MED12 MED14 MED21 MED24 MED28 MED9 MEGF6 MELK MEST METAP1 METTL17 METTL25B METTL2B METTL3 METTL4 METTL8 MEX3D MFAP1 MFAP2 MFAP3 MFF MFSD6 MGAT2 MGAT3 MGAT4C MGLL MGST3 MICA MIER2 MIF MILR1 MINPP1 MIS18A MKI67 MKRN2 MLEC MLH1 MLLT10 MLLT11 MLX MMP15 MMP2 MMP24 MMP27 MOB1A MOB3B MOCS1 MORC4 MPDU1 MPHOSPH9 MPP2 MPPED1 MPRIP MPZL1 MR1 MREG MRM2 MRPL11 MRPL12 MRPL17 MRPL19 MRPL22 MRPL23 MRPL28 MRPL3 MRPL44 MRPL48 MRPL57 MRPL58 MRPL9 MRPS10 MRPS11 MRPS12 MRPS16 MRPS18B MRPS2 MRPS27 MRPS30 MRPS7 MRTO4 MS4A1 MS4A2 MSRB1 MSRB2 MST1 MT1E MT1X MTAP MTCH1 MTCH2 MTCL2 MTERF3 MTFR1 MTHFD2 MTM1 MTMR2 MTOR MTR MTREX MTSS1 MTUS1 MXI1 MYC MYCBP MYCBP2 MYH14 MYH7B MYL4 MYO15B MYO16 MYO1C MYO7A MYO9B MYOT NAA40 NAA50 NABP2 NACA NACAD NANS NAP1L4 NAPA NASP NAT10 NBAS NBN NCAPD3 NCAPG2 NCAPH NCK2 NCLN NCOA2 NCOA4 NCOR1 NCOR2 NDC80 NDOR1 NDST3 NDUFA1 NDUFA5 NDUFAB1 NDUFB1 NDUFB11 NDUFB2 NDUFB5 NDUFB7 NDUFC1 NDUFS3 NDUFS6 NDUFS8 NEB NECTIN3 NEK9 NELFA NELFB NELL2 NENF NF1 NFASC NFE2L3 NFKBIA NFRKB NFS1 NFU1 NFYC NGDN NHERF1 NHLH1 NHP2 NIN NIPBL NIPSNAP1 NIPSNAP2 NIT1 NIT2 NKAPD1 NKX3-1 NLGN3 NLGN4Y NMB NMD3 NME3 NME4 NME7 NMNAT2 NMU NNT NOC2L NOC4L NOCT NOD2 NOL8 NOLC1 NOP56 NOS3 NOSIP NPDC1 NPL NPY NQO1 NQO2 NR1D2 NR2F6 NR6A1 NRDE2 NREP NRSN2 NSL1 NT5DC2 NTF3 NTHL1 NTSR2 NUCB1 NUCB2 NUDC NUDT13 NUDT3 NUP153 NUP188 NUP214 NUP43 NUP62 NUP85 NUP88 NUP93 NUSAP1 NXF3 NXPH4 NXT1 OARD1 OAZ1 ODF2 OGFOD2 OIP5 OLA1 OLFML1 OR10H3 ORC4 ORC5 ORM1 OS9 OSBPL10 OSBPL8 OSBPL9 OTUB2 OTUD4 OXA1L OXLD1 OXSM P2RX1 P2RY1 P2RY10 P3H1 PAICS PALB2 PAN2 PAPPA PARD3 PARD6A PARN PARP1 PARP4 PARP6 PAXIP1 PBK PBRM1 PCBD1 PCBP2 PCBP4 PCDH12 PCDH7 PCDHB11 PCDHB12 PCDHGC3 PCGF2 PCGF3 PCLAF PCLO PCM1 PCMT1 PCNA PCNT PCSK1N PCSK5 PCYOX1L PCYT1B PDCD10 PDCD1LG2 PDCD6IP PDE4A PDE5A PDE6B PDGFC PDGFRA PDGFRL PDHA1 PDHX PDIA5 PDK1 PDK2 PDLIM3 PDLIM7 PDP1 PDS5B PDSS2 PDZD2 PEA15 PEBP1 PEG10 PELI2 PEX11B PEX3 PEX5L PFDN2 PFKL PFKM PFKP PGAM1 PGAP4 PGBD5 PGD PGF PGK1 PGLYRP4 PGM1 PGM3 PGRMC1 PHACTR4 PHB1 PHB2 PHF10 PHF2 PHF7 PHGDH PHIP PHYH PIBF1 PICALM PID1 PIGC PIGF PIGO PIGP PIK3C2B PIK3CD PIN1 PIP4K2B PIP5K1C PKD1 PKMYT1 PLA2G4A PLA2G4C PLAGL1 PLAT PLCB3 PLCE1 PLCG2 PLCH1 PLCL1 PLEKHB2 PLEKHM1 PLEKHO2 PLIN2 PLK1 PLK4 PLLP PLN PLP1 PLPBP PLPPR4 PLXNA2 PLXNB2 PLXND1 PMAIP1 PMF1 PMM2 PMP22 PMPCA PMVK PNISR PNP PNPLA4 PODXL POLA2 POLD1 POLD3 POLR2F POLR2I POLR2K POLR2L POLR3C POLR3G POLR3K POLRMT POMGNT1 POMP PON2 POP5 POPDC2 POU2F1 PPA1 PPA2 PPARA PPARD PPDPF PPIA PPID PPIE PPIF PPL PPM1H PPP1CA PPP1CC PPP1R12A PPP1R13L PPP1R37 PPP1R3C PPP1R7 PPP1R8 PPP2CA PPP2R2A PPP2R3A PPP2R3C PPP3CA PPP3CC PPP6C PPP6R2 PPP6R3 PPRC1 PQBP1 PRC1 PRCC PRDM1 PRDM13 PRDX1 PRDX3 PRELP PRICKLE3 PRIM2 PRKAG2 PRKCA PRKCB PRKCG PRKCI PRKD1 PRKG1 PRKN PRLR PRMT2 PRMT7 PROS1 PRPF18 PRPF39 PRPF4 PRPF40A PRRC1 PRRG1 PRRG4 PRSS12 PRSS16 PRSS23 PRUNE1 PRX PSAT1 PSIP1 PSKH1 PSMA1 PSMA3 PSMA6 PSMA7 PSMB5 PSMB7 PSMB9 PSMC6 PSMD1 PSMD10 PSMD13 PSMD4 PSMD8 PSMD9 PSME1 PSME2 PSME3 PSME3IP1 PSMF1 PSMG1 PSRC1 PTK7 PTMA PTOV1 PTP4A2 PTPA PTPN1 PTPN12 PTPN2 PTPN21 PTPN4 PTPRB PTPRD PTPRE PTPRF PTPRH PTPRK PTPRU PUF60 PUM3 PWP1 PXDN PXMP2 PXN PYCR1 PYGL PYGO1 QDPR QSOX1 QTRT1 R3HCC1L RAB11A RAB11FIP2 RAB11FIP5 RAB1A RAB35 RAB40B RAB5C RAB5IF RAB6A RABEP2 RABIF RAD23B RAD50 RAD51B RAD54L RAD9A RAF1 RALA RALGAPA1 RAN RANBP10 RAP1B RAP1GAP2 RAP1GDS1 RAP2B RAPSN RARG RARRES1 RARRES2 RASA3 RB1CC1 RBBP7 RBBP8 RBFOX1 RBM14 RBM26 RBM3 RBM34 RBM38 RBM41 RBM42 RBMS3 RBMX2 RCAN2 RCC1L RCN1 RCN2 RCOR1 REEP1 REEP5 RERE REXO2 RFC4 RFWD3 RFX3 RFX5 RGCC RGP1 RGS3 RHBDF2 RHCE RHEB RHOA RHOBTB2 RHOD RHOF RIBC2 RIC8A RIDA RIMS1 RING1 RIPK1 RIT2 RLIG1 RMC1 RMI1 RNASE1 RNASEH2A RND2 RNF114 RNF2 RNF220 RNF25 RNH1 RNMT RNPEP RNPS1 RO60 ROBO3 ROBO4 ROR2 RPA1 RPA2 RPA3 RPAP1 RPAP2 RPGRIP1L RPIA RPL10A RPL12 RPL13 RPL14 RPL15 RPL17 RPL18 RPL19 RPL22 RPL23A RPL24 RPL30 RPL31 RPL32 RPL35A RPL36 RPL37 RPL37A RPL38 RPL4 RPL41 RPL5 RPL6 RPLP0 RPLP2 RPN1 RPP38 RPS14 RPS15A RPS16 RPS2 RPS21 RPS23 RPS24 RPS25 RPS27A RPS27L RPS3A RPS4Y1 RPS6 RPS6KA1 RPS6KA2 RPS6KA3 RPS7 RPS9 RPSA RRAGC RRM1 RRM2 RRP1 RRP15 RRP1B RRS1 RSAD1 RSL1D1 RSPH14 RTF2 RTL8A RTN2 RTRAF RUNDC3A RUNX1 RUSC2 RUSF1 RUVBL1 RWDD1 RWDD2A RWDD2B S100A6 S100B S1PR5 SAC3D1 SACM1L SAP130 SAP18 SARAF SAV1 SAYSD1 SC5D SCAF11 SCAF8 SCAMP2 SCAMP3 SCAMP5 SCARB1 SCEL SCGB1D2 SCGN SCMH1 SCN4A SCN7A SCO2 SCPEP1 SCRN1 SDC1 SDC2 SDF2 SDHC SDS SEC16A SEC23A SEC23IP SEC24C SEC31B SEC61A1 SEC61G SECISBP2 SECISBP2L SEL1L SEMA4A SEMA4D SEMA4G SEMA6A SEMA6B SEMA6C SERBP1 SERF2 SERINC1 SERINC5 SERP1 SERPINE2 SETD5 SF3A1 SF3A3 SF3B3 SGSM2 SGTA SH2D3A SH2D4A SH3BP5 SH3PXD2A SHANK2 SHB SHCBP1 SHLD2 SIDT1 SIDT2 SIGIRR SIGMAR1 SIK3 SIL1 SIRPA SIVA1 SKIC2 SKIC8 SLC11A1 SLC11A2 SLC12A2 SLC15A3 SLC16A3 SLC16A4 SLC17A5 SLC1A2 SLC22A17 SLC22A5 SLC24A2 SLC25A11 SLC25A13 SLC25A15 SLC25A24 SLC25A32 SLC25A4 SLC25A5 SLC25A6 SLC27A5 SLC27A6 SLC29A2 SLC30A5 SLC31A1 SLC35C1 SLC35E2B SLC35G2 SLC37A1 SLC38A10 SLC3A2 SLC43A3 SLC52A1 SLC6A13 SLC7A1 SLC7A10 SLC8A1 SLC9A1 SLCO1A2 SLCO2A1 SLCO3A1 SLIRP SMAD1 SMAD3 SMAD4 SMAD7 SMARCA2 SMARCA4 SMARCA5 SMARCB1 SMARCE1 SMC4 SMG5 SMG9 SMIM7 SMS SMU1 SNRNP200 SNRNP25 SNRNP40 SNRNP70 SNRPA SNRPA1 SNRPC SNRPD1 SNRPD2 SNRPE SNRPF SNRPG SNX1 SNX24 SNX27 SNX5 SNX6 SOCS1 SOCS5 SOD3 SORT1 SOX15 SP140 SP140L SPAG4 SPCS1 SPCS3 SPDL1 SPG7 SPHK2 SPIDR SPINT1 SPON2 SPRED2 SPRR1B SPRYD7 SPTBN1 SPTLC2 SPTSSA SQSTM1 SRBD1 SREBF2 SRGAP2 SRGAP3 SRGN SRM SRPK3 SRPRB SRSF3 SRSF6 SRSF7 SSNA1 SSR1 SSR2 SSR3 SSX7 ST3GAL2 ST3GAL4 ST8SIA3 STAB1 STAMBP STARD5 STAT4 STAT6 STEAP4 STEEP1 STIL STK16 STK25 STK4 STMN1 STMN3 STOM STOML2 STON1 STRN3 STT3A STUB1 STUM STX4 STXBP3 STYK1 SULT1A2 SULT1B1 SUMO3 SUN2 SUOX SUPT16H SUPT3H SUPV3L1 SUSD4 SUSD5 SUV39H1 SUZ12 SV2A SV2B SYNCRIP SYNGR2 SYNGR3 SYNRG SYT1 SYT13 TAB2 TACC3 TACSTD2 TAF10 TAF4B TAF5 TAF6L TAGLN2 TAGLN3 TANC2 TARBP2 TASL TASOR TATDN2 TBC1D19 TBC1D4 TBC1D5 TBC1D9 TBCA TBCB TBP TBPL1 TBR1 TBX1 TBX21 TBX3 TBX6 TBXAS1 TCAF1 TCERG1 TCF21 TCF7L1 TCIRG1 TCTN3 TDG TDP2 TDRKH TEAD1 TEAD4 TECPR2 TECR TEFM TEP1 TERF1 TERF2IP TESC TEX10 TEX2 TEX30 TFAM TFB2M TFG TFIP11 TFRC TGFB3 TGFBRAP1 THAP1 THBS3 THEMIS2 THOC2 THOC5 THOC7 THOP1 THRA THRAP3 THY1 TICAM1 TIMELESS TIMM10 TIMM13 TIMM17B TIMM23 TIMM44 TIMM50 TIMM8A TIMM9 TIMP1 TIPIN TK1 TK2 TLE1 TLK1 TLK2 TLN2 TLR5 TLR7 TM2D1 TM2D3 TM4SF5 TM7SF2 TMBIM4 TMBIM6 TMCO1 TMCO6 TMED1 TMED2 TMED3 TMED9 TMEM106B TMEM109 TMEM11 TMEM115 TMEM126B TMEM131L TMEM134 TMEM147 TMEM151B TMEM168 TMEM177 TMEM183A TMEM185B TMEM208 TMEM214 TMEM222 TMEM223 TMEM231 TMEM248 TMEM258 TMEM35A TMEM39B TMEM53 TMEM97 TMPO TMSB10 TNF TNFAIP2 TNFRSF10B TNFRSF12A TNFRSF1A TNFRSF21 TNFSF8 TNIP1 TNK2 TNMD TNNI3 TNNT1 TNNT3 TNS1 TNS2 TOMM20 TOMM34 TOP2A TOX3 TP53 TP53AIP1 TP73 TPCN1 TPD52L1 TPI1 TPO TPRA1 TPX2 TRAF2 TRAIP TRAPPC11 TRAPPC12 TRAPPC14 TRAPPC3 TRDMT1 TREM2 TREX2 TRIB3 TRIM13 TRIM27 TRIM28 TRIM3 TRIM44 TRIP12 TRIP13 TRIT1 TRMT2B TRMU TRNAU1AP TRO TRPC1 TRPC4 TRPV2 TSGA10 TSNAX TSPAN13 TSPAN14 TSPYL2 TSR1 TTC1 TTC19 TTLL12 TUBB TUBB3 TUBB4A TULP4 TUT4 TVP23B TWF2 TXLNA TXN TXNDC15 TXNDC9 TXNL4A TYMS TYROBP TZMP1 UBE2B UBE2C UBE2D4 UBE2G2 UBE2I UBE2L6 UBE2M UBE2Q1 UBE2Z UBE3A UBFD1 UBP1 UBR7 UCHL5 UCN UFC1 UGDH UMPS UNC119B UNC13B UNC5B UNC93A UPB1 UPP1 UQCC1 UQCRC1 UQCRH UQCRQ URB2 URM1 UROS USF2 USP1 USP13 USP2 USP22 USP27X USP36 USP39 USP47 UTP11 UTP14A UTP20 UTRN UVRAG VAPA VARS1 VASH1 VAT1 VCP VDAC1 VDAC2 VDAC3 VEGFD VILL VPS26A VPS33B VPS4A VPS53 VPS9D1 VRK1 VSIG4 VTI1B VTN VWA8 VWF WASHC4 WASHC5 WDFY3 WDR1 WDR18 WDR41 WDR43 WDR47 WDR6 WDR76 WDTC1 WFDC2 WFS1 WHR1 WNT11 WNT6 WSB2 WWC2 WWP1 XAB2 XBP1 XDH XKR8 XPO6 XRCC5 XYLT2 YARS1 YARS2 YBX3 YES1 YIPF3 YKT6 YLPM1 YME1L1 YTHDC1 YTHDF2 YWHAE YWHAH YY1AP1 ZBBX ZBTB14 ZBTB17 ZBTB24 ZBTB38 ZBTB39 ZBTB5 ZBTB7B ZC3H11A ZC3H12A ZC3H14 ZC3H3 ZC3H4 ZC3H7B ZCWPW1 ZDHHC13 ZDHHC6 ZFAND1 ZFAND6 ZFP36 ZFP37 ZFP64 ZFPM2 ZFTRAF1 ZIC1 ZKSCAN8 ZMYM2 ZNF107 ZNF12 ZNF135 ZNF140 ZNF142 ZNF146 ZNF154 ZNF16 ZNF180 ZNF215 ZNF222 ZNF224 ZNF227 ZNF276 ZNF324 ZNF331 ZNF334 ZNF33B ZNF35 ZNF391 ZNF395 ZNF415 ZNF419 ZNF428 ZNF440 ZNF484 ZNF500 ZNF506 ZNF536 ZNF550 ZNF574 ZNF609 ZNF638 ZNF646 ZNF667 ZNF672 ZNF696 ZNF770 ZNF821 ZNF839 ZNHIT2 ZSCAN32 ZSWIM1 ZSWIM8 ZWILCH ZWINT ZZZ3
